Paper: PMC4287622 (part 2 of 2)
Gene lists read by software from the paper's tables and supplementary files (Rummagene). Names were converted to human gene symbols, whatever the organism studied; row order is not kept.

Column: pone.0116404.s009.xls-Sheet1-Unnamed_1; pone.0116404.s010.xls-List_Of_molecules-592_Non-Redundant
Genes (561): ABAT, ABCA1, ABCB1, ABCC3, ABHD5, ABL1, ACBD3, ACO2, ACP6, ACTB, ACTN1, ACTN4, ACTR1A, ADAMTS2, ADAMTS9, ADAMTSL1, ADAR, ADIPOR2, ADIRF, ADORA3, ADRM1, AEBP1, AGR2, AK2, ALDH9A1, ALOX12, ANAPC5, ANKRD29, ANP32A, ANXA10, ANXA6, AP1G2, AP2M1, APEH, API5, AQP3, AQP9, ARAF, ARF4, ARHGEF28, ARID1A, ARL6IP1, ARRDC1, AS3MT, ASPN, ATG9B, ATP5F1B, ATP6V0E1, ATXN1, ATXN10, AURKA, AXL, B4GALT1, BAD, BAP1, BAX, BCAS1, BCKDHB, BCL2, BCL2L1, BCL2L11, BDNF, BECN1, BEND7, BHLHE41, BIRC5, BLCAP, BLOC1S6, BSG, BTG2, C11orf58, C1QBP, C1R, CA9, CACNA1C, CALD1, CAP1, CASP3, CAV1, CBFB, CBX7, CCN1, CCN2, CCND1, CD164, CD34, CD8A, CDC14B, CDH1, CDK2, CDK4, CDKN1A, CDKN1B, CDKN2A, CEACAM5, CEBPB, CELF1, CELSR2, CHODL, CHST15, CHSY1, CILP, CIP2A, CLCN3, CLDN7, CNN3, COL10A1, COL11A1, COL16A1, COL1A2, COL3A1, COL4A6, COL5A1, COL5A2, COL5A3, COL6A3, COL7A1, COP1, COPZ2, CORO1C, CORO2B, CPXM2, CREB3L1, CREBL2, CRISPLD2, CRP, CTDSP2, CTNNB1, CTNND1, CTNND2, CTSB, CTSE, CTSK, CTSL, CXCL2, CXCL3, CXCL8, CYP1B1, CYP4B1, DAP, DCHS1, DCN, DCTD, DDX31, DDX5, DECR1, DEGS1, DHCR24, DHX15, DIABLO, DIO2, DIP2C, DMTF1, DNM2, DNMT1, DPT, DSE, DUSP1, DYSF, E2F1, ECT2, EDNRA, EGFR, EGR1, EIF1, EIF2AK2, ELAVL2, ELOVL5, EMP1, ERBB2, ERBB3, ERBB4, ERRFI1, ESR1, ESR2, EXOG, EYA4, F11R, FABP6, FAP, FAS, FASN, FBN1, FBP1, FBXL7, FDFT1, FGF1, FGF2, FGFR1, FGFR3, FHIT, FMO1, FN1, FNDC3B, FOS, FOSL1, FOXA1, FOXO3, FXYD3, G0S2, GAB1, GALNT1, GAS1, GAS6, GATA3, GATA6, GCLC, GDE1, GFPT2, GJA1, GLCCI1, GMDS, GNAI3, GNPDA2, GPT2, GPX2, GREM1, GRIN2A, GRSF1, H3-3B, HADH, HADHB, HAND2, HDAC4, HECW2, HEMK2, HGF, HIC1, HIF1A, HMGA2, HMGB1, HMGCS2, HNF4G, HOXA11, HPGD, HPSE, HRAS, HSD17B2, HSPB2, HSPD1, HTATIP2, HYAL1, ID3, IFFO1, IFITM1, IGFBP3, IGFL1, IKBKE, IL6, IMP3, IMPDH2, INHBA, INPP5A, IRAG2, ISLR, ITCH, ITFG2, ITGA5, ITGA6, ITGB4, ITPR3, ITPRID2, JAG1, JAK1, JARID2, JMJD6, JPT1, JUN, KCNJ14, KDR, KGD4, KIAA0232, KIF2A, KIR3DL1, KLF7, KPNA2, KRT17, KRT19, KRT20, KRT6A, LAMA3, LAMB3, LAMC1, LAMC2, LASP1, LDB2, LDHB, LGALS3, LILRA1, LITAF, LMBRD1, LOX, LPCAT1, LRRC1, LRRC32, MAGT1, MAOA, MAP2K4, MAP4K4, MAPK1, MAPT, MCL1, MDH2, MDM2, MECP2, MED1, MEIS1, MEIS2, MET, MFAP3L, MFAP5, MITF, MKI67, MMD, MMP11, MMP2, MMP3, MMP9, MRC2, MRE11, MRPL2, MS4A7, MT1E, MT1G, MT1H, MT1X, MTAP, MTX1, MYCL, MYLIP, MYLK, MYO10, MYO1B, MYRIP, NBN, NDEL1, NDUFAF1, NELFCD, NFATC1, NFIB, NFYA, NNMT, NOS2, NOTCH2, NPAS2, NPC1, NR1I2, NR2F6, NR4A1, NR4A2, NR4A3, NTAN1, NTN1, NXN, OAF, OLFML2B, OPHN1, OR10H2, OR10H3, PALLD, PAPSS2, PARP4, PBX1, PCBP2, PCCB, PCSK2, PCSK5, PDCD4, PDGFA, PDLIM3, PDLIM7, PDZRN3, PER1, PEX14, PGGHG, PGRMC2, PHACTR3, PIM1, PKN1, PLAU, PLAUR, PLEKHG3, PLK1, PLSCR3, PLSCR4, PNPLA7, POF1B, POGK, POLR2I, POSTN, PPARG, PPFIBP2, PPP1R13L, PPP2R2B, PRIMA1, PRKCA, PRKCB, PRKCG, PRKCH, PRKCZ, PTBP1, PTBP2, PTEN, PTGS2, PTK2B, PTPN12, PTPRD, PTPRF, PTPRU, PTTG1IP, RAB15, RAB31, RAB34, RAB7B, RAF1, RARG, RASA1, RASAL1, RB1, RBMS1, RECK, RGS1, RGS11, RGS2, RHOB, RIMS3, RNF128, RORA, RPA1, RPA2, RPS19, RRAD, RTKN, RTL6, RUNX1, RUNX1T1, S100A2, S100A4, SBDS, SCARA5, SDC1, SERP1, SERPINA3, SERPINB5, SFRP4, SGK1, SGPL1, SH3TC2, SHROOM2, SIRT1, SLC12A8, SLC14A1, SLC16A1, SLC22A5, SLC29A3, SLC2A3, SLC37A1, SLC43A3, SLC44A1, SLIT2, SMAD6, SMO, SMOC2, SNAI1, SNX1, SOCS3, SORL1, SOX21, SOX4, SP1, SPCS1, SPHK1, SPON2, SRSF9, SSX1, ST3GAL5, ST6GALNAC6, STAG2, STAM2, STAT3, STMN1, SUGCT, SULF1, TAB2, TAFA5, TAGLN, TAGLN2, TARBP1, TCEA1, TCF4, TEAD1, TFAP2A, TGFB3, TGFBI, TGFBR1, TGFBR2, TGM2, THBS1, THEM6, THEMIS2, TIMP1, TIMP2, TIMP3, TJP2, TLCD3A, TMBIM6, TMEM109, TMEM134, TNC, TNFAIP3, TNFAIP6, TNPO1, TOM1L1, TOP2A, TOP3B, TOX3, TP53, TP53INP1, TRAF3, TRAK1, TRAPPC3, TRIM2, TRIM26, TRIM39, TRIP13, TRPM2, TRPV1, TSC1, TSPAN12, TUBB6, TYMP, UBE2I, UBE2N, UGT1A3, UPK1A, UPK2, UPK3A, UQCC1, UQCRC2, USP46, USP48, VEGFA, VEGFD, VILL, VPS37C, VRK3, VSNL1, WDR62, WDR83OS, XPNPEP2, XYLT1, YAP1, YIPF5, YWHAZ, ZBTB48, ZDHHC3, ZDHHC4, ZEB1, ZFP91, ZNF521, ZNF543

Column: pone.0116404.s009.xls-Sheet1-Unnamed_2
Genes (286): ABCA1, ABCB1, ABCC3, ABL1, ACTB, ACTN1, ACTN4, ALOX12, ANAPC5, ANP32A, ANXA6, API5, AQP3, ARAF, ARF4, ARL6IP1, ATP5F1B, ATXN1, ATXN10, AURKA, AXL, BAD, BAX, BCKDHB, BCL2, BCL2L1, BCL2L11, BDNF, BECN1, BIRC5, BSG, BTG2, C1QBP, CA9, CAP1, CASP3, CAV1, CBFB, CCN2, CCND1, CD164, CDC14B, CDH1, CDK2, CDK4, CDKN1A, CDKN1B, CDKN2A, CEBPB, CELF1, COL1A2, COL3A1, COL4A6, COL5A1, COL5A3, COL6A3, COL7A1, COP1, COPZ2, CRP, CTNNB1, CTNND1, CTNND2, CTSB, CTSK, CXCL8, DCN, DDX5, DHCR24, DIABLO, DMTF1, DNM2, DNMT1, DPT, DUSP1, E2F1, ECT2, EGFR, EGR1, ERBB2, ERBB3, ERBB4, ERRFI1, ESR1, ESR2, EYA4, F11R, FABP6, FAP, FAS, FBN1, FBP1, FBXW7, FDFT1, FGF1, FGF2, FGFR1, FGFR3, FHIT, FN1, FOS, FOSL1, FOXO3, FXYD3, GAB1, GALNT1, GAS6, GATA3, GATA6, GJA1, GNAI3, GRIN2A, HAND2, HDAC4, HGF, HIC1, HIF1A, HMGB1, HOXA11, HRAS, HSPD1, HTATIP2, ID3, IGFBP3, IKBKE, IMPDH2, INPP5A, ITGA5, ITGA6, ITGB4, ITPR3, JAG1, JAK1, JPT1, JUN, KDR, KPNA2, KRT17, KRT19, KRT6A, LAMA3, LAMB3, LAMC1, LAMC2, LASP1, LGALS3, LOX, MAP4K4, MAPK1, MAPT, MCL1, MDM2, MECP2, MED1, MEIS1, MEIS2, MET, MFAP5, MITF, MKI67, MMP2, MMP3, MMP9, MRE11, MT1G, MTAP, MYLIP, MYLK, NBN, NELFCD, NFATC1, NFYA, NOS2, NOTCH2, NR2F6, NR4A1, NR4A3, OPHN1, PALLD, PBX1, PCBP2, PCCB, PCSK5, PDGFA, PDLIM3, PDLIM7, PER1, PIM1, PKN1, PLAU, PLAUR, PLK1, PLSCR3, PLSCR4, POLR2I, PPARG, PPP1R13L, PPP2R2B, PRKCA, PRKCG, PRKCH, PRKCZ, PTBP1, PTEN, PTGS2, PTK2B, PTPN12, PTPRD, PTPRF, PTPRU, RAB34, RAF1, RASA1, RB1, RECK, RGS2, RHOB, RNF128, RORA, RPA1, RPA2, RPS19, RRAD, RTKN, RUNX1, RUNX1T1, S100A2, S100A4, SDC1, SERPINA3, SERPINB5, SIRT1, SLC16A1, SLC37A1, SMAD6, SNX1, SOCS3, SOX4, SP1, SPHK1, SRSF9, ST6GALNAC6, STAG2, STAM2, STAT3, STMN1, TCEA1, TCF4, TEAD1, TFAP2A, TGFB3, TGFBI, TGFBR1, TGFBR2, TGM2, THBS1, TIMP1, TIMP2, TIMP3, TJP2, TMBIM6, TNC, TNFAIP3, TNFAIP6, TNPO1, TOM1L1, TOP2A, TOP3B, TP53, TP53INP1, TRAF3, TRIP13, TRPM2, TSC1, UBE2I, UBE2N, UPK1A, UPK2, UQCRC2, VEGFA, VEGFD, VSNL1, YAP1, YWHAZ, ZEB1, ZFP91

Column: pone.0116404.s003.xls-Lit_Overlap_proteins-Focal_adhesion
Caption: 11 pathways reported in the literature to be associated with bladder cancer were obtained (**S3 Table**)  Enriched Pathways in context of Urothelial Muscle-Invasive Carcinoma using the 286 molecular features from the induced subgraph.Provided are KEGG pathways together with the number of MIBC-associated features, overlapping literature-mined gene symbols and Bonferonni corrected p-values. The supporting table is divided into two sheets namely Novel pathways and Literature-known pathways.(XLS)  Click here for additional data file
Genes (38): ACTB, ACTN1, ACTN4, BAD, BCL2, CAV1, CCND1, COL1A2, COL3A1, COL4A6, COL5A1, COL5A3, COL6A3, CTNNB1, EGFR, ERBB2, FN1, HRAS, ITGA5, ITGA6, ITGB4, JUN, KDR, LAMA3, LAMB3, LAMC1, LAMC2, MAPK1, MET, MYLK, PDGFA, PRKCA, PRKCG, PTEN, RAF1, THBS1, TNC, VEGFA

Column: pone.0116404.s003.xls-Lit_Overlap_proteins-MAPK_signaling_pathway
Genes (20): BDNF, CASP3, DUSP1, EGFR, FAS, FGF1, FGF2, FGFR1, FGFR3, HRAS, JUN, MAPK1, PDGFA, PRKCA, PRKCG, RAF1, TGFB3, TGFBR1, TGFBR2, TP53

Column: pone.0116404.s003.xls-Lit_Overlap_proteins-ECM-receptor_interaction
Genes (16): COL1A2, COL3A1, COL4A6, COL5A1, COL5A3, COL6A3, FN1, ITGA5, ITGA6, ITGB4, LAMA3, LAMB3, LAMC1, LAMC2, THBS1, TNC

Column: pone.0116404.s003.xls-Lit_Overlap_proteins-Cell_cycle
Genes (11): ABL1, CCND1, CDK2, CDK4, CDKN1A, CDKN1B, CDKN2A, MDM2, TGFB3, TP53, YWHAZ

Column: pone.0116404.s003.xls-Lit_Overlap_proteins-ErbB_signaling_pathway
Genes (16): ABL1, ARAF, BAD, CDKN1A, CDKN1B, EGFR, ERBB2, ERBB3, ERBB4, GAB1, HRAS, JUN, MAPK1, PRKCA, PRKCG, RAF1

Column: pone.0116404.s003.xls-Lit_Overlap_proteins-p53_signaling_pathway
Genes (12): BAX, CASP3, CCND1, CDK2, CDK4, CDKN1A, CDKN2A, FAS, MDM2, PTEN, THBS1, TP53

Column: pone.0116404.s003.xls-Lit_Overlap_proteins-Tight_junction
Genes (12): ACTB, ACTN1, ACTN4, CDK4, CTNNB1, F11R, GNAI3, HRAS, PRKCA, PRKCG, PRKCZ, PTEN

Column: pone.0116404.s003.xls-Lit_Overlap_proteins-Adherens_junction
Genes (12): ACTB, ACTN1, ACTN4, CTNNB1, CTNND1, EGFR, ERBB2, FGFR1, MAPK1, MET, TGFBR1, TGFBR2

Column: pone.0116404.s003.xls-Lit_Overlap_proteins-Leukocyte_transendothelial_migration
Genes (9): ACTB, ACTN1, ACTN4, CTNNB1, CTNND1, F11R, GNAI3, PRKCA, PRKCG

Column: pone.0116404.s003.xls-Lit_Overlap_proteins-VEGF_signaling_pathway
Genes (9): BAD, HRAS, KDR, MAPK1, PRKCA, PRKCG, PTGS2, RAF1, VEGFA

Column: pone.0116404.s003.xls-Lit_Overlap_proteins-Gap_junction
Genes (9): EGFR, GNAI3, HRAS, ITPR3, MAPK1, PDGFA, PRKCA, PRKCG, RAF1

Column: pone.0116404.s003.xls-Novel_Overlap_proteins-Regulation_of_actin_cytoskeleton
Genes (18): ACTB, ACTN1, ACTN4, ARAF, EGFR, FGF1, FGF2, FGFR1, FGFR3, FN1, HRAS, ITGA5, ITGA6, ITGB4, MAPK1, MYLK, PDGFA, RAF1

Column: pone.0116404.s003.xls-Novel_Overlap_proteins-Endocytosis
Genes (13): CAV1, EGFR, ERBB3, ERBB4, FGFR3, HRAS, KDR, MDM2, MET, PRKCZ, TGFB3, TGFBR1, TGFBR2

Column: pone.0116404.s003.xls-Novel_Overlap_proteins-Neurotrophin_signaling_pathway
Genes (12): ABL1, BAD, BAX, BCL2, BDNF, GAB1, HRAS, JUN, MAPK1, RAF1, TP53, YWHAZ

Column: pone.0116404.s003.xls-Novel_Overlap_proteins-Serotonergic_synapse
Genes (11): ARAF, CASP3, DUSP1, GNAI3, HRAS, ITPR3, MAPK1, PRKCA, PRKCG, PTGS2, RAF1

Column: pone.0116404.s010.xls-List_Of_molecules-707_Gene_Symbols_Raw_Redundant_excluding_miR_and_metabolite_targets
Caption: included Focal adhesion, Cell cycle, and p53 signalling pathway, ECM-receptor interaction, and ErbB signalling (**S10 Table**)  Enriched Pathways in context of Urothelial Muscle-Invasive Carcinoma using the 72 molecules that were found in more than one omics study.7 pathway terms were enriched. The set of protein coding genes included is listed in sheet 2. Sheet 3 and 4 list known and novel pathways together with the number of protein coding genes assigned and Bonferroni corrected p-values. Sheet 5 and 6 list the overlapping gene symbols for all identified pathways.(XLS)  Click here for additional data file
Genes (584): ABAT, ABCA1, ABCB1, ABCC3, ABHD5, ABL1, ACBD3, ACKR3, ACO2, ACP6, ACTB, ACTN1, ACTN4, ACTR1A, ADAMTS2, ADAMTS7, ADAMTS9, ADAMTSL1, ADAR, ADIPOR2, ADIRF, ADORA3, ADRM1, AEBP1, AGR2, AK2, ALDH9A1, ALOX12, ANAPC5, ANKRD29, ANP32A, ANXA10, ANXA6, AP1G2, AP2M1, APEH, API5, AQP3, AQP9, ARAF, ARF4, ARHGEF28, ARID1A, ARL6IP1, ARRDC1, AS3MT, ASPN, ATG9B, ATP5F1B, ATP6V0E1, ATXN1, ATXN10, AURKA, AXL, B4GALT1, BAD, BAP1, BAX, BCAS1, BCKDHB, BCL2, BCL2L1, BCL2L11, BDNF, BECN1, BEND7, BHLHE41, BIRC5, BLCAP, BLOC1S6, BSG, BTG2, C11orf58, C1QBP, C1R, CA9, CACNA1C, CALD1, CAP1, CASP3, CAV1, CBFB, CBX7, CCN1, CCN2, CCND1, CD164, CD34, CD8A, CDC14B, CDH1, CDH3, CDK2, CDK4, CDKN1A, CDKN1B, CDKN2A, CEACAM5, CEBPB, CELF1, CELSR2, CHODL, CHST15, CHSY1, CILP, CIP2A, CLCN3, CLDN7, CNN3, COL10A1, COL11A1, COL16A1, COL18A1, COL1A2, COL3A1, COL4A6, COL5A1, COL5A2, COL5A3, COL6A3, COL7A1, COP1, COPZ2, CORO1C, CORO2B, CPXM2, CREB3L1, CREBL2, CRISPLD2, CRP, CTDSP2, CTNNB1, CTNND1, CTNND2, CTSB, CTSE, CTSK, CTSL, CXCL2, CXCL3, CXCL8, CXCR4, CYP1B1, CYP4B1, DAP, DCHS1, DCN, DCTD, DDX31, DDX5, DECR1, DEGS1, DHCR24, DHX15, DIABLO, DIO2, DIP2C, DMTF1, DNM2, DNMT1, DPT, DSE, DUSP1, DYSF, E2F1, ECT2, EDNRA, EGFR, EGR1, EIF1, EIF2AK2, ELAVL2, ELOVL5, EMP1, ERBB2, ERBB3, ERBB4, ERRFI1, ESR1, ESR2, EXOG, EYA4, F11R, FABP6, FAP, FAS, FASN, FBN1, FBP1, FBXL7, FDFT1, FGF1, FGF2, FGFR1, FGFR3, FHIT, FMO1, FN1, FNDC3B, FOS, FOSL1, FOXA1, FOXO3, FXYD3, G0S2, GAB1, GALNT1, GAS1, GAS6, GATA3, GATA6, GCLC, GDE1, GFPT2, GJA1, GLCCI1, GMDS, GNAI3, GNPDA2, GPT2, GPX2, GRB2, GREM1, GRIN2A, GRSF1, H3-3B, HADH, HADHB, HAND2, HDAC4, HECW2, HEMK2, HGF, HIC1, HIF1A, HMGA2, HMGB1, HMGCS2, HNF4G, HOXA11, HPGD, HPSE, HRAS, HSD17B2, HSPB2, HSPD1, HTATIP2, HYAL1, ID3, IFFO1, IFITM1, IGFBP3, IGFL1, IKBKE, IL6, ILK, IMP3, IMPDH2, INHBA, INPP5A, IRAG2, ISLR, ITCH, ITFG2, ITGA5, ITGA6, ITGB4, ITPR3, ITPRID2, JAG1, JAK1, JARID2, JMJD6, JPT1, JUN, KCNJ14, KDM5B, KDR, KGD4, KIAA0232, KIF2A, KIR3DL1, KLF7, KPNA2, KRAS, KRT17, KRT19, KRT20, KRT6A, LAMA3, LAMB3, LAMC1, LAMC2, LASP1, LDB2, LDHB, LGALS3, LILRA1, LITAF, LMBRD1, LOX, LPCAT1, LRRC1, LRRC32, MAGT1, MAOA, MAP2K4, MAP4K4, MAPK1, MAPK14, MAPT, MCL1, MCM7, MDH2, MDM2, MECP2, MED1, MEIS1, MEIS2, MET, MFAP3L, MFAP5, MITF, MKI67, MMD, MMP11, MMP2, MMP3, MMP9, MRC2, MRE11, MRPL2, MS4A7, MT1E, MT1G, MT1H, MT1X, MTAP, MTX1, MYCL, MYLIP, MYLK, MYO10, MYO1B, MYRIP, NBN, NDEL1, NDUFAF1, NELFCD, NFATC1, NFIB, NFYA, NNMT, NOS2, NOTCH2, NPAS2, NPC1, NR1I2, NR2F6, NR4A1, NR4A2, NR4A3, NRAS, NTAN1, NTN1, NXN, OAF, OLFML2B, OPHN1, OR10H2, OR10H3, PALLD, PAPSS2, PARP4, PBX1, PCBP2, PCCB, PCSK2, PCSK5, PDCD4, PDGFA, PDLIM3, PDLIM7, PDZRN3, PER1, PEX14, PGGHG, PGRMC2, PHACTR3, PIM1, PKN1, PLAU, PLAUR, PLEKHG3, PLK1, PLSCR3, PLSCR4, PNPLA7, POF1B, POGK, POLR2I, POSTN, PPARG, PPFIBP2, PPP1R13L, PPP2R2B, PRIMA1, PRKCA, PRKCB, PRKCG, PRKCH, PRKCZ, PTBP1, PTBP2, PTEN, PTGS2, PTK2B, PTPN12, PTPRD, PTPRF, PTPRU, PTTG1IP, RAB15, RAB31, RAB34, RAB7B, RAF1, RARG, RASA1, RASAL1, RB1, RBMS1, RECK, REG3A, RELA, RGS1, RGS11, RGS2, RHOB, RIMS3, RNF128, RORA, RPA1, RPA2, RPS19, RRAD, RTKN, RTL6, RUNX1, RUNX1T1, S100A2, S100A4, SBDS, SCARA5, SDC1, SERP1, SERPINA3, SERPINB5, SFRP4, SGK1, SGPL1, SH3TC2, SHROOM2, SIRT1, SLC12A8, SLC14A1, SLC16A1, SLC22A5, SLC29A3, SLC2A3, SLC37A1, SLC43A3, SLC44A1, SLIT2, SMAD6, SMO, SMOC2, SNAI1, SNX1, SOCS3, SORL1, SOS1, SOS2, SOX21, SOX4, SP1, SPCS1, SPHK1, SPINK1, SPON2, SPP1, SRSF9, SSX1, ST3GAL5, ST6GALNAC6, STAG2, STAM2, STAT3, STMN1, SUGCT, SULF1, TAB2, TAFA5, TAGLN, TAGLN2, TARBP1, TCEA1, TCF4, TEAD1, TFAP2A, TGFB3, TGFBI, TGFBR1, TGFBR2, TGM2, THBS1, THEM6, THEMIS2, TIMP1, TIMP2, TIMP3, TJP2, TLCD3A, TMBIM6, TMEM109, TMEM134, TMSB4X, TNC, TNFAIP3, TNFAIP6, TNPO1, TOM1L1, TOP2A, TOP3B, TOX3, TP53, TP53INP1, TP63, TRAF3, TRAK1, TRAPPC3, TRIM2, TRIM26, TRIM29, TRIM39, TRIP13, TRPM2, TRPV1, TSC1, TSPAN12, TUBB6, TYMP, UBE2C, UBE2I, UBE2N, UGT1A3, UPK1A, UPK2, UPK3A, UQCC1, UQCRC2, USP46, USP48, VEGFA, VEGFC, VEGFD, VILL, VPS37C, VRK3, VSNL1, WDR62, WDR83OS, XPNPEP2, XYLT1, YAP1, YIPF5, YWHAZ, ZBTB48, ZDHHC3, ZDHHC4, ZEB1, ZFP91, ZNF521, ZNF543

Column: pone.0116404.s010.xls-List_Of_molecules-72_Gene_Symbols_more_than_1_study
Genes (71): ABAT, ABCC3, ACTB, AGR2, BCL2, C1QBP, CACNA1C, CALD1, CCN2, CCND1, CDK4, CDKN1A, CDKN2A, CELSR2, COL10A1, COL11A1, COL1A2, COL3A1, COL5A1, CTNNB1, CXCL8, E2F1, EGFR, EGR1, ERBB3, ESR1, ESR2, FGFR3, FN1, FOXA1, GATA3, GMDS, HADH, HIF1A, HPGD, HRAS, JUN, LDHB, MET, MMP11, MT1X, NFATC1, NNMT, NR4A3, PBX1, PDLIM7, PTPRD, RAB31, RAF1, RB1, RECK, RGS1, RHOB, RIMS3, RRAD, SFRP4, SLC16A1, SLC2A3, SMOC2, SORL1, SOX4, SRSF9, SULF1, THBS1, TNFAIP3, TOX3, TP53, TRPV1, UGT1A3, UPK3A, VEGFA

Column: pone.0116404.s010.xls-Lit_Overlap_molecules-Focal_adhesion
Genes (11): CCND1, COL11A1, COL1A2, COL3A1, COL5A1, EGFR, FN1, HRAS, JUN, RAF1, THBS1

Column: pone.0116404.s010.xls-Lit_Overlap_molecules-Cell_cycle
Genes (5): CCND1, CDK4, CDKN1A, CDKN2A, TP53

Column: pone.0116404.s010.xls-Lit_Overlap_molecules-p53_signaling_pathway
Genes (6): CCND1, CDK4, CDKN1A, CDKN2A, THBS1, TP53

Column: pone.0116404.s010.xls-Lit_Overlap_molecules-ECM-receptor_interaction
Genes (6): COL11A1, COL1A2, COL3A1, COL5A1, FN1, THBS1

Column: pone.0116404.s010.xls-Lit_Overlap_molecules-ErbB_signaling_pathway
Genes (5): CDKN1A, EGFR, HRAS, JUN, RAF1

Column: pone.0116404.s002.xls-Redundant_Gene_Symbols_Lit-Unnamed_3
Caption: biomarker” to retrieve 122 proteins that had a tag “biomarker” mentioned in these articles (**S2 Table**)  Data Inclusion for Muscle Invasive Bladder Carcinoma—Non-Redundant Features from Literature Mining.Provided are gene symbols pertaining to the muscle-invasive phenotype (T2–T4) of bladder carcinoma identified in scientific literature, together with expression levels and PubMed identifiers.(XLS)  Click here for additional data file
Genes (111): ABCB1, ANXA10, AQP3, ARAF, AURKA, AXL, BAD, BAX, BCL2, BCL2L1, BECN1, BIRC5, BSG, CA9, CASP3, CD34, CDH1, CDK2, CDK4, CDKN1A, CDKN1B, CDKN2A, CEACAM5, CIP2A, CLDN7, COL7A1, CRP, CTNNB1, CTNND1, CTSE, CXCL8, DIABLO, DNMT1, E2F1, EGFR, EGR1, ERBB2, ERBB4, FAS, FASN, FGF1, FGF2, FGFR3, FOS, FOSL1, FOXA1, FOXO3, GATA3, GRIN2A, HGF, HIF1A, HMGB1, HNF4G, HPSE, HRAS, HYAL1, IMP3, ITGA6, ITGB4, JUN, KDR, KPNA2, LGALS3, MAPK1, MDM2, MET, MKI67, MMP11, MMP2, MMP9, MRE11, MYCL, NR1I2, NR2F6, NR4A1, NR4A2, NR4A3, PDGFA, PLAU, PLAUR, PLK1, PRKCA, PRKCB, PRKCG, PRKCH, PRKCZ, PTEN, PTGS2, PTPRF, RB1, RECK, RPA1, RPA2, S100A2, S100A4, SDC1, SERPINB5, SNAI1, ST6GALNAC6, STAT3, TFAP2A, THBS1, TIMP1, TIMP2, TOP2A, TP53, TYMP, UPK3A, VEGFA, VEGFC, VEGFD
